Gene lists read by software from the paper's tables and supplementary files (Rummagene). Names were converted to human gene symbols, whatever the organism studied; row order is not kept.

Genes (11): CLU CSPG4 IGF2BP3 IL13RA2 ORMDL1 PCDHGC5 PJA2 PLEKHA4 SMC4 TNC ZNF3
Column: main.nxml--Gene_name
Caption: cells, which can explain the lack of detection of immunogenic epitopes in the latter (**Table 3**)  A list of MS-detected HLA-I peptides that were previously shown to be immunogenic in GBM patientsHROG02 _CIITACLUCSPG4TretramerIGF2BP3IL13RA2ORMDL1PCDHGC5PJA2PLEKHA4RAD54 BSMC4TNCZNF3

Genes (32): ANKRD40 ASPM CDK4 CHI3L1 CLU CSPG4 DCLK2 DOCK7 EPHA2 ERBB2 FADS2 FAM120C HEATR1 IGF2BP3 IL13RA1 ITGA7 MAGEA1 MAGEF1 MET ORMDL1 PCDHGC5 PJA2 PLEKHA4 RAD54B RPL7A SMC4 TACC3 TMEM231 TNC USP11 VPS13B ZNF3
Column: mmc10.xlsx-Sheet1-Unnamed_12
Caption: Supplementary Table 10

Genes (1496): A4GALT AARS1 AASDHPPT ABCA12 ABCA2 ABCB6 ABCC1 ABCC4 ABHD13 ABHD14A ABI1 ACADM ACAP2 ACAT2 ACO2 ACOT13 ACP2 ACP3 ACP5 ACSL4 ACTN4 ADA2 ADAM10 ADAM15 ADAM17 ADAM22 ADAM8 ADAM9 ADAMTS7 ADAMTSL2 ADCY7 ADD1 ADD3 ADGRA2 ADGRE2 ADGRF4 ADH5 ADK ADORA2A AEBP1 AFDN AFG3L2 AGA AGMAT AGRN AGTPBP1 AHCYL1 AHSA1 AIMP2 AKAP11 ALCAM ALDH9A1 ALDOA ALG11 ALG5 AMPD2 ANGPTL6 ANKFY1 ANKRD13A ANKRD6 ANO9 ANTXR2 ANXA5 AOAH AP1B1 AP1M1 AP2A1 AP2A2 AP2B1 AP2S1 AP4E1 APBB1IP APEH APLP2 APMAP APOB APOBR APOL2 APOL3 APPL1 ARCN1 ARHGEF26 ARPC1B ARRDC1 ARRDC3 ASXL2 ATAD2B ATF6 ATG4B ATOX1 ATP11B ATP11C ATP13A2 ATP13A3 ATP1A1 ATP1B3 ATP2A3 ATP2C1 ATP5F1C ATP5ME ATP5PB ATP6AP2 ATP6V0A1 ATP6V0D1 ATP6V1A ATP6V1D ATP6V1H ATP7A ATP7B ATP8A1 ATP8B2 ATP8B3 ATP9B AUP1 AURKA AZI2 B2M B3GAT3 B3GNT2 B4GALT1 B4GALT3 B4GALT4 B4GALT5 B4GALT6 B4GALT7 BCL11A BET1L BID BIRC3 BIVM BLNK BLTP1 BLVRB BMPR1A BMPR2 BNIP3L BPNT2 BROX BSG BST2 BTD BTN3A2 BZW1 C11orf24 C12orf71 C1GALT1C1 C1R C2CD5 C3 C4orf50 CAB39 CABYR CADM1 CALCOCO1 CALCOCO2 CALHM6 CALR CANT1 CANX CAP1 CAPN1 CAPN15 CAPN5 CAPN7 CAPNS1 CAPRIN1 CARNMT1 CASK CASP8AP2 CAT CBFB CBR1 CBR4 CC2D1A CCDC112 CCDC14 CCDC175 CCDC28B CCDC47 CCDC50 CCDC6 CCDC77 CCDC93 CCL3 CCL3L1 CCL4L1 CCN1 CCNB2 CCR10 CCR7 CCT2 CCT3 CCT4 CCT8 CD101 CD109 CD151 CD180 CD19 CD22 CD244 CD27 CD300A CD38 CD44 CD48 CD58 CD69 CD70 CD74 CD79A CD79B CD96 CDC42 CDC50A CDCP1 CDH1 CDH2 CDK1 CDK17 CEMIP2 CENPN CEP131 CERK CFAP58 CFL1 CHL1 CHM CHMP2A CHMP2B CHMP4B CHP1 CHPF2 CHPT1 CHRNA1 CHST11 CHST12 CHSY1 CHTF8 CHUK CIAO1 CIB1 CKAP4 CKAP5 CLASP1 CLCN6 CLCN7 CLDND1 CLEC16A CLEC17A CLEC2D CLIC1 CLPTM1 CLSTN1 CLSTN3 CLTA CLTC CMIP CNDP2 CNNM3 CNOT9 CNR1 COCH COG4 COG6 COL8A2 COPA CORO1A COX7C CPD CPM CPNE1 CPNE8 CPXM1 CR1 CR2 CRBN CREG1 CSF2RB CSMD3 CSNK1A1 CSNK1D CTBS CTDSP1 CTNNA1 CTR9 CTSA CTSC CTSD CTSH CTSS CTSW CTSZ CUL3 CXCL10 CXCR4 CYC1 CYCS CYLD CYP51A1 CYP7B1 CYRIB CYTH1 DAAM1 DAAM2 DAG1 DAGLB DBNL DCAF1 DCAF13 DCD DCHS1 DDB1 DDIAS DDO DDR1 DDR2 DDX18 DDX55 DDX6 DECR1 DENND1B DGCR2 DHDDS DHRS1 DHRS4 DHX58 DIPK1C DIPK2A DISC1 DLC1 DLD DLGAP4 DNAH14 DNAH9 DNAJA1 DNAJA2 DNAJB1 DNAJB11 DNAJB12 DNAJC1 DNAJC3 DNAJC7 DNASE2 DNM1L DOCK2 DOCK8 DPP4 DPP7 DRAM1 DRAM2 DSC2 DSE DSG2 DTX3L DUSP10 DUSP14 DYNC2H1 DZIP1L DZIP3 EBI3 ECE1 ECH1 EDA2R EDN1 EEF2 EFHD2 EFNA1 EFR3A EFTUD2 EGF EHD1 EHD4 EIF2A EIF2AK2 EIF2B4 EIF3B EIF3D EIF3G EIF3M EIF4A1 EIF4E2 EIPR1 ELMOD1 EMILIN1 EMILIN2 EML2 EML6 EMSY ENO1 ENO4 ENPP2 ENTPD1 ENTPD6 EP400 EPG5 EPHA2 EPHB1 EPS8 EPSTI1 ERAP1 ERAP2 ERH ERLIN2 ERMP1 ESAM ESCO1 ETF1 EVC2 EVI5L EVL EXTL3 EZR F11R F5 FABP7 FADS2 FAM171A1 FAM20B FAM234A FAR2 FASN FAT1 FAU FBXO34 FBXO41 FBXW10B FCER2 FCGRT FCMR FDFT1 FDPS FERMT1 FERRY3 FGF2 FGFR1 FGFR4 FIS1 FKBP3 FLCN FLNA FLNB FLOT1 FLOT2 FLRT3 FLT1 FLVCR1 FNBP1 FOXP1 FOXRED2 FRK FRMPD3 FSCN1 FTH1 FTL FTSJ1 FUCA1 FUCA2 FUT8 FXYD5 FYB2 FYCO1 FZD6 G6PC1 GAA GABARAP GABARAPL1 GABARAPL2 GALE GALNS GALNT1 GALNT10 GALNT14 GALNT18 GALNT6 GALNT7 GAPDH GAPT GAPVD1 GART GBA1 GBF1 GBGT1 GBP3 GCNT2 GDF15 GDI1 GFM2 GFPT1 GGA2 GGH GIGYF2 GIMAP5 GINM1 GIPC1 GJC1 GK5 GLA GLB1 GLG1 GLIPR1 GLMP GLO1 GLRA3 GLT8D1 GM2A GNA13 GNA15 GNAI2 GNAI3 GNAQ GNAS GNB1 GNB2 GNG5 GNPTAB GNPTG GOLGA3 GOLGA7 GOLM1 GOLM2 GORAB GORASP2 GPI GPR108 GPR183 GPX5 GRAP GRAP2 GRB2 GRIN2D GRINA GRIP1 GRIPAP1 GRM6 GRN GSK3A GSK3B GSN GSR GSTP1 GXYLT1 H1-2 H1-3 H1-4 H1-5 H2AC14 H2BC14 HADHA HAPLN3 HAUS3 HAUS6 HBS1L HCLS1 HDLBP HEG1 HEPHL1 HERC2 HERC6 HEXA HEXB HGD HGS HIC2 HINT1 HIRA HJURP HK2 HLA-A HLA-B HLA-C HLA-DMB HLA-DOA HLA-DOB HLA-DPA1 HLA-DPB1 HLA-DQA1 HLA-DQB1 HLA-DRA HLA-DRB1 HLA-E HLA-F HLA-G HM13 HMGN1 HMGN2 HPSE HS3ST1 HSD17B4 HSP90AA1 HSP90B1 HSPA13 HSPA2 HSPA4L HSPA5 HSPA8 HSPA9 HSPD1 HTT HUWE1 HVCN1 HYAL2 HYCC1 HYOU1 ICAM1 ICAM2 ICAM3 ICAM4 IFI30 IFITM2 IFNAR1 IFNAR2 IFNGR1 IGF1 IGF2R IGFBP3 IGFLR1 IGL IGSF10 IGSF3 IGSF8 IL17RA IL17RB IL18R1 IL1R2 IL21R IL27RA IL2RA IL2RB IL2RG IL36R IL3RA IL4I1 IL4R IL6ST ILDR1 ILF2 IMMT IMPDH2 INPP4A INTS14 IQGAP1 IQSEC1 IRAG2 IRX1 ISG15 ISG20 ISOC1 IST1 ITCH ITFG1 ITGA4 ITGA5 ITGAL ITGAM ITGB1 ITGB7 ITIH2 ITM2A ITM2B ITM2C ITPRIPL2 JAG1 JAK1 JAK2 JAK3 JAM2 JAML JMY JUP KARS1 KCNAB2 KCNH8 KCNK15 KCNK2 KCNK5 KCNN3 KCNN4 KCNQ5 KDF1 KDM6A KEAP1 KIAA0319L KIAA1549L KIDINS220 KIF11 KIF14 KIF1B KIF2A KLC3 KLHDC8B KMT2E KNL1 KPNB1 LAG3 LAMA1 LAMB2 LAMP1 LAMP5 LAMTOR3 LAMTOR4 LAPTM4A LAPTM5 LAT2 LCK LCP1 LDAF1 LDHA LDHB LDLR LDLRAD4 LEPROT LEPROTL1 LGALS1 LGALS3BP LGALS9 LGMN LGR4 LHFPL2 LIMD2 LIME1 LINS1 LIPA LMBRD1 LMBRD2 LMNA LMO7 LNPEP LPCAT1 LRBA LRFN3 LRIG1 LRIG2 LRP10 LRP5 LRP6 LRP8 LRPPRC LRRC3 LRRC8C LRRC8D LRRFIP1 LRRFIP2 LSP1 LSR LSS LTA LTB LY75 LY86 LYN LYPLA1 LZTS2 M6PR MACF1 MAN1A1 MAN1A2 MAN1B1 MAN1C1 MAN2A1 MAN2A2 MAN2B1 MAN2B2 MANBA MANEA MAP1LC3A MAP3K4 MAPK1 MAPK1IP1L MAPRE1 MAT2A MBTPS1 MCAM MCCC1 MCFD2 MCOLN2 MDH1 MDH2 MEGF8 MELTF METAP1 MFF MFGE8 MFN1 MFNG MFSD6 MFSD8 MGAT1 MGAT2 MGAT3 MGAT4A MGAT5 MGST3 MIB1 MIF MINDY1 MINK1 MINPP1 MIS12 MMP15 MMP7 MMP9 MMS22L MNMIP1 MOB1A MOB3A MORF4L1 MPEG1 MPP1 MR1 MRC2 MRPL20 MRPL28 MRPL35 MRPS15 MS4A1 MS4A6E MSMO1 MSN MT-ND4 MTCH2 MTHFD1 MTHFD2 MTMR4 MTX2 MVD MVP MX1 MYDGF MYH9 MYO18A MYO1G MYZAP N4BP1 NAA50 NACA NAGLU NAGPA NAPA NAPEPLD NAPG NAPSA NAV2 NBEAL2 NBR1 NCK2 NCOA4 NCOA7 NCSTN NDFIP1 NDFIP2 NDST2 NECAP2 NECTIN1 NEDD1 NEDD4 NEDD4L NETO2 NEU1 NEURL3 NFATC2 NFKB2 NHLRC3 NHSL1 NID1 NIF3L1 NIPA2 NIPAL2 NIPSNAP1 NIT2 NLRP10 NME2 NOP2 NOTCH1 NPC1 NPC2 NPTN NPY2R NRCAM NRROS NSDHL NSG1 NSMAF NTN1 NTPCR NTRK2 NUBP2 NUCB1 NUCB2 NUCLEOLIN NUDT21 NUP107 NUP155 NUP210 NUP58 NUP98 NYNRIN OARD1 OAS1 OAS2 OASL OCRL OGFOD3 OPHN1 OPTN OR14I1 OR2B8 OR56A3 ORAI1 ORAI2 OSBP OTUB1 OXR1 OXTR P2RY8 P4HA1 P4HB PAM PARP14 PASK PATJ PBK PCBP1 PCDH18 PCDHGB4 PCDHGB5 PCDHGC3 PCM1 PCNA PCNT PCNX1 PCNX3 PCSK7 PDAP1 PDCD5 PDCD6IP PDE11A PDGFRL PDIA4 PDIA5 PDIA6 PDLIM7 PEA15 PELI1 PFKP PFN1 PGK1 PHB1 PHB2 PHGDH PI4K2A PI4K2B PIBF1 PIEZO1 PIGT PIK3C3 PIK3R1 PIK3R4 PIN1 PIR PITPNA PKM PKN2 PKP1 PLA1A PLA2G15 PLA2G7 PLAA PLBD2 PLCG1 PLCG2 PLD1 PLD2 PLD3 PLD4 PLEK PLIN2 PLIN4 PLOD1 PLOD3 PLXDC2 PLXNA1 PLXNA4 PLXNB2 POLR2A POMGNT1 POR PPAT PPIA PPL PPP1R16B PPP1R21 PPP1R9A PPP2CA PPP2R1A PPP2R2A PPP3CB PPP5C PPT1 PRCP PRDX1 PRDX5 PRICKLE1 PRKAA2 PRKACA PRKAR1A PRKAR1B PRLR PRMT2IP PRNP PRPF8 PRRT3 PSMA1 PSMA2 PSMA3 PSMA4 PSMA5 PSMA6 PSMA7 PSMB8 PSMC2 PSMC4 PSMD11 PSMD12 PSMD2 PSMD6 PSMD8 PSME1 PTK2B PTMA PTPA PTPN11 PTPN23 PTPN6 PTPRA PTPRC PTPRK PTPRS PTRH2 PTTG1IP PVRIG PXDN QSOX1 QSOX2 RAB10 RAB14 RAB1A RAB22A RAB2A RAB35 RAB39B RAB3GAP2 RAB4A RAB4B RAB5B RAB5C RAB6A RAB7A RAB9A RABGAP1L RABIF RAC2 RAD23B RAF1 RALA RANBP1 RBBP7 RBL1 RDX RELN RETREG3 RFFL RFTN1 RGS19 RHOA RIDA RIN2 RNASE6 RNASET2 RNF114 RNF115 RNF123 RNF13 RNF146 RNF167 RNF19A RNF213 RP2 RPIA RPL10A RPL13 RPL13A RPL14 RPL15 RPL17 RPL18 RPL19 RPL21 RPL23A RPL24 RPL27 RPL27A RPL28 RPL29 RPL3 RPL30 RPL31 RPL34 RPL35 RPL35A RPL36 RPL38 RPL4 RPL5 RPL7 RPL7A RPL8 RPN1 RPS13 RPS18 RPS19 RPS2 RPS25 RPS27A RPS28 RPS3A RPS4X RPS6KA1 RPS9 RRAS RRAS2 RREB1 RRM1 RSL1D1 RSPRY1 RTL3 RTN4 RTN4R RTRAF RTTN RUFY1 RYK S100A8 SAMM50 SARDH SBSN SCAMP1 SCAMP3 SCARB1 SCARB2 SCARF1 SCD SCFD1 SCIMP SCP2 SCPEP1 SCRIB SDCBP SDCBP2 SDF4 SEC16A SEC22A SEC23B SEC24C SEC31A SELL SEMA4A SEMA4B SEMA4C SEMA4D SEMA7A SERINC3 SERPINB9 SERPINI1 SF3B1 SF3B3 SF3B5 SFT2D3 SGCE SGMS1 SGSH SH2B3 SH2D3C SH3BP1 SH3GL1 SH3KBP1 SH3PXD2A SHC1 SHISA5 SHPRH SHROOM1 SIDT1 SIDT2 SIGLEC1 SIK3 SIPA1 SIPA1L3 SIRT1 SIT1 SLAMF7 SLC12A2 SLC12A7 SLC12A9 SLC16A1 SLC16A6 SLC1A4 SLC25A17 SLC25A3 SLC25A46 SLC26A2 SLC29A1 SLC2A1 SLC2A3 SLC2A5 SLC30A6 SLC35B2 SLC37A2 SLC38A1 SLC38A2 SLC38A5 SLC39A10 SLC3A2 SLC41A2 SLC43A3 SLC47A1 SLC4A2 SLC4A4 SLC4A7 SLC52A2 SLC5A3 SLC71A1 SLC7A8 SLCO1B3 SLCO2A1 SMAD2 SMARCC2 SMC1A SMC3 SMPD1 SMURF2 SNAP47 SND1 SNRNP200 SNX1 SNX11 SNX17 SNX2 SNX29 SNX5 SNX8 SOD1 SORBS3 SORCS1 SORL1 SPAG9 SPATA2L SPATA31H1 SPG21 SPPL2A SPRY4 SPTBN1 SPTLC1 SQSTM1 SRA1 SRGN SRM SRP14 SRPK2 SRSF2 ST3GAL1 ST3GAL2 ST6GAL1 ST6GALNAC2 ST8SIA4 STAM STAM2 STARD3 STAT1 STAU1 STEAP2 STIP1 STK3 STK4 STUB1 STX10 STX11 STX12 STX16 STX5 STX6 STX7 STXBP2 STXBP5L SUCLA2 SUCLG2 SUCNR1 SULF2 SUSD3 SV2A SVIL SYNC SYNGR2 SYS1 SYT11 SYT4 SZRD1 TANK TAPBP TARS1 TAX1BP1 TBC1D15 TBC1D5 TBK1 TCIRG1 TCL1A TCN2 TCP11L1 TEP1 TEX14 TFCP2L1 TFG TFRC TGFB1 TGFBR2 TGOLN2 TIE1 TIGD1 TIMP1 TLE4 TLN1 TLR10 TLR6 TLR7 TLR9 TM7SF3 TM9SF2 TM9SF4 TMA7 TMC6 TMC8 TMED10 TMED2 TMED3 TMEM130 TMEM185A TMEM192 TMEM200A TMEM59 TMEM62 TMEM63A TMEM87A TMEM87B TMEM97 TMSB4X TMX3 TNFAIP3 TNFRSF10B TNFRSF13B TNFRSF17 TNFRSF19 TNFRSF1A TNFRSF1B TNFRSF21 TNFSF10 TNFSF13 TNFSF14 TNFSF9 TNIP1 TNIP2 TNK2 TOM1 TOM1L1 TOM1L2 TOR2A TOR4A TPCN1 TPI1 TPM4 TPP1 TPP2 TPRG1L TRADD TRAF1 TRAF5 TRAPPC5 TRIM14 TRIM25 TRIM32 TRMO TRPC4AP TRPM7 TRPV2 TSG101 TSNAX TTC23L TTC27 TTC7B TTK TTN TTYH3 TUBA1B TUBB TUBB1 TUBB6 TWF2 TXLNA TXNDC9 TYK2 UBA52 UBAP1 UBAP2L UBE2D3 UBE2D4 UBE2G2 UBE2I UBE2Z UBIAD1 UBQLN1 UBTD2 UBXN1 UCHL1 UGCG UGGT1 ULK1 UNC13D UNC50 UPF1 UROD USP13 USP24 USP38 USP8 USP9X UST UXS1 VANGL1 VANGL2 VARS1 VASP VCAM1 VCAN VCP VPS13C VPS26A VPS26B VPS26C VPS28 VPS29 VPS33B VPS35 VPS37C VPS45 VPS4A VPS4B VPS9D1 VTA1 VWA5B1 VWCE WARS1 WBP1 WBP11 WBP2 WDFY3 WDFY4 WDR45B WDR75 WDR91 WDSUB1 WWC1 WWC3 WWP1 WWP2 XIRP2 XPR1 XRN1 XXYLT1 XYLT1 XYLT2 YBX1 YRDC YTHDF3 YWHAB YWHAE ZBTB38 ZC3H12D ZDHHC13 ZDHHC20 ZDHHC3 ZFYVE16 ZFYVE21 ZNF112 ZNF181 ZNF224 ZNF416 ZNF684 ZNF706
Column: mmc7.xlsx-HLA-II_CD165-Gene_names
Caption: Supplementary Table 7

Genes (1419): AAAS AARS1 ABCB1 ABCB4 ABCB6 ABCC1 ABCC10 ABCC4 ABCD3 ABCE1 ABHD13 ABHD14A ABHD17A ABRACL ACAP1 ACLY ACO2 ACP5 ACSF3 ADA2 ADAM10 ADAM17 ADAM8 ADAM9 ADH5 ADIPOR1 AFAP1L2 AGA AGK AGRN AGTPBP1 AHCY AHCYL1 AHNAK AHNAK2 AIFM1 AIFM2 AIMP2 AK4 AK7 AKAP11 AKNA ALAD ALCAM ALDOA ALDOC ALG11 AMPD3 ANAPC7 ANGPTL5 ANKFY1 ANKLE2 ANKRD17 ANXA11 ANXA4 ANXA5 ANXA6 ANXA7 AP1AR AP1M1 AP2B1 AP2M1 AP3B1 AP3S1 APAF1 APC APLP2 APOB APOC1 APOC3 APOL3 APP APRT ARAP2 ARF4 ARFGEF1 ARFGEF2 ARFIP1 ARG1 ARHGAP1 ARHGAP20 ARHGDIA ARL6IP1 ARL8B ARPC4 ARPC5L ARSA ARVCF ASCC3 ASXL2 ASZ1 ATAD3A ATF4 ATF6B ATG13 ATG3 ATG7 ATIC ATL2 ATMIN ATP11A ATP11B ATP11C ATP13A2 ATP13A3 ATP1A1 ATP1B3 ATP2B4 ATP2C1 ATP5F1A ATP5F1B ATP5F1C ATP5MC3 ATP6AP2 ATP6V0B ATP6V0C ATP6V0D1 ATP6V0D2 ATP6V1H ATP7A ATP8A1 ATP9B ATXN2L AXDND1 AZGP1 B2M B3GAT3 B4GALT1 B4GALT2 B4GALT4 B4GALT5 BBOF1 BBX BCHE BCL10 BET1 BET1L BKGD BLMH BLTP1 BMPR1A BNIP3L BRI3 BSCL2 BSDC1 BSG BST2 BTLA BTN3A3 BZW1 C12orf71 C1GALT1C1 C3 C5orf15 C6orf15 C7orf25 CAB39 CACNA1E CACYBP CAD CADM1 CALCOCO2 CALHM2 CALM1 CALR CALU CAMK4 CAMTA1 CAND1 CANT1 CANX CAP1 CAPN7 CAPNS1 CAPZB CARM1 CAT CC2D1A CC2D1B CCAR1 CCDC126 CCDC134 CCDC180 CCDC28B CCDC40 CCDC50 CCDC61 CCDC77 CCL17 CCL22 CCL3 CCL4L1 CCL5 CCNB2 CCR10 CCR6 CCR7 CCT2 CCT4 CCT5 CCT6A CD109 CD151 CD19 CD22 CD226 CD274 CD300A CD37 CD44 CD48 CD55 CD58 CD63 CD70 CD74 CD79A CD79B CD81 CD83 CD84 CD86 CD96 CD99 CDAN1 CDC23 CDC37 CDC42BPB CDC42SE2 CDC50A CDH1 CDK4 CDK5R1 CDV3 CELF1 CENPF CEP20 CEP350 CEP72 CEP89 CERK CERT1 CFAP45 CFL1 CHCHD3 CHCHD4 CHMP5 CHP1 CHPF CHST11 CHST12 CHST7 CHURC1 CIB1 CIC CKAP5 CLCA4 CLCN3 CLCN6 CLDND1 CLEC17A CLIC1 CLIC2 CLIC6 CLSTN1 CLSTN3 CLTC CMIP CNDP2 CNNM3 CNNM4 CNR1 CNR2 COCH COL1A1 COL6A1 COPA COPB1 COPB2 COPE CORO1A CORO7 COX7C CPD CPE CPNE1 CPNE8 CR1 CR2 CRAMP1 CRBN CREG1 CRIM1 CROT CS CSE1L CSF2RB CSNK1D CSNK2A2 CST3 CST6 CSTA CSTB CTC1 CTNNA1 CTNNB1 CTSA CTSB CTSC CTSD CTSH CTSO CTSS CTSZ CUEDC2 CUL1 CUL2 CUL5 CUTA CUX1 CXCL10 CXCR4 CYB561A3 CYBB CYP7B1 DAAM1 DAG1 DBI DBN1 DCD DCHS1 DDB1 DDHD2 DDI2 DENND11 DGCR2 DHCR24 DHDDS DICER1 DIPK1C DNAH10 DNAI3 DNAJA1 DNAJA4 DNAJC5 DNASE1L3 DNASE2 DNM1L DNM2 DOK3 DOLK DPP3 DPP4 DPP7 DPYSL2 DSC2 DSE DSG2 DSP DTX3L DTX4 DYNC1H1 DYNC2H1 DYNC2I1 EBI3 ECE1 EEA1 EEF1G EEF2 EFCAB14 EFR3A EHD1 EHD4 EIF3H EIF4EBP2 ELAPOR2 ELOC EMC1 EMD EML6 ENG ENO1 ENO2 ENPP4 ENPP5 ENPP7 ENTPD1 EPDR1 EPG5 EPHB1 EPPK1 EPRS1 ERAP1 ERAP2 ERO1A ERP29 ESYT1 ETF1 ETFB EVA1B EXOC1 EXOC3L1 EXOC8 EXTL2 EZR F11R FABP5 FADS2 FAM162A FAM174B FAM20B FAM234A FAM8A1 FARSB FASN FAU FBXL4 FBXO41 FCER2 FCMR FCRL4 FGFR3 FGFR4 FGFRL1 FHOD1 FKBP15 FKBP1A FLNB FLOT1 FLOT2 FLT1 FN1 FREM2 FRRS1 FRYL FSCN1 FSIP2 FTH1 FTL FUCA1 FUCA2 FURIN FUT4 FUT8 FYTTD1 FZD6 GAA GABARAP GABARAPL2 GAK GALK1 GALNS GALNT1 GALNT10 GALNT18 GALNT2 GALNT6 GALNT7 GANAB GAPDH GART GBA1 GBE1 GBF1 GBGT1 GCSAM GDI1 GDI2 GFPT1 GFUS GGA1 GGA3 GGH GIMAP6 GINM1 GIT2 GJC1 GLA GLB1 GLG1 GLT8D1 GLYR1 GM2A GMCL2 GMDS GMFG GNA13 GNAI2 GNAL GNAS GNB1 GNB2 GNG5 GNG7 GNPDA2 GNPTAB GNPTG GNS GOLGA5 GOLGA7 GOLGB1 GOLIM4 GOLM2 GORASP2 GOSR1 GOT1 GPC1 GPR107 GPR132 GPR183 GPR33 GPR55 GPR84 GRB2 GRIP1 GRIPAP1 GSS GSTK1 GSTP1 GUF1 GXYLT1 H2BC14 HCFC2 HCLS1 HDAC10 HEATR3 HEG1 HELB HERC5 HEXA HEXB HGS HIC2 HK1 HLA-A HLA-B HLA-C HLA-DMA HLA-DMB HLA-DOA HLA-DOB HLA-DPA1 HLA-DPB1 HLA-DQA1 HLA-DQA2 HLA-DQB1 HLA-DQB2 HLA-DRA HLA-DRB1 HLA-DRB4 HLA-DRB5 HLA-E HLA-F HLA-G HM13 HMGN2 HNRNPH1 HNRNPU HPRT1 HPSE HS2ST1 HSD17B10 HSD17B4 HSP90AA1 HSP90B1 HSPA13 HSPA14 HSPA5 HSPA8 HSPB1 HSPD1 HSPE1 HSPG2 HSPH1 HTN3 HUNK HVCN1 HYOU1 ICAM1 ICAM3 IDNK IFI30 IFI35 IFNAR2 IFNGR1 IFNGR2 IGF1 IGF2R IGL IGSF8 IKBKE IKBKG IL10RA IL10RB IL17RB IL18R1 IL1R1 IL21R IL23R IL27RA IL2RA IL2RB IL2RG IL32 IL3RA IL4I1 IL4R IL6R IL6ST IL7R IMPA1 INF2 INMT INPP1 INPP5D INPP5J INSR INSYN2A IPO4 IQGAP1 IRF7 IRGQ ISG15 ISLR2 IST1 ITCH ITGA4 ITGAL ITGAM ITGAV ITGAX ITGB1 ITGB2 ITM2B ITM2C JADE3 JAK1 JAK3 JAML JPT1 JTB KANSL1L KARS1 KBTBD2 KCNH8 KCNN4 KCNQ4 KCNS3 KCTD15 KCTD18 KCTD5 KDM5B KDSR KEAP1 KHNYN KIAA0319L KIAA1586 KIAA1958 KIDINS220 KIF14 KIF5B KIRREL2 KLC1 KLHDC1 KRI1 KYAT3 LAMP1 LAMP3 LAMTOR1 LAMTOR3 LANCL1 LAPTM5 LASP1 LAT2 LCLAT1 LCP1 LDHA LDHB LDLR LDLRAD4 LEKR1 LGALS8 LGALS9 LGMN LILRB1 LILRB4 LIMD1 LIMD2 LIPA LITAF LMAN1 LMAN2 LMBRD2 LNPEP LPCAT4 LRBA LRIG1 LRIG2 LRP1 LRP10 LRP5 LRP6 LRP8 LRRC37B LRRC57 LRRFIP1 LRSAM1 LSP1 LSR LSS LTA LTB LY75 LY9 LYN LYPLA2 M6PR MACF1 MAN1A1 MAN2B1 MAN2B2 MANBA MAP3K12 MAPK1IP1L MARCKS MARCKSL1 MBLAC2 MBTPS1 MCM3AP MCOLN1 MCOLN2 MDFIC MDH1 ME2 MED13L MELTF MEP1B MESD METAP1 METTL21A MFF MFHAS1 MFNG MFSD1 MGAT1 MGAT2 MGAT3 MGAT5 MGRN1 MIF MIMS1 MITD1 MLC1 MLF2 MMP7 MPEG1 MPZL1 MPZL3 MR1 MRC2 MRI1 MRPL38 MRPS15 MS4A1 MTCH2 MTFP1 MTHFS MTMR10 MTMR4 MTPN MTX2 MUC16 MVP MX1 MX2 MYDGF MYH9 MYLK2 MYO1G MYO5A MYO9B N4BP2L2 NACA NAE1 NAGA NAGPA NAP1L1 NAPA NAPSA NBR1 NCAPD2 NCAPG NCOA4 NCOR2 NCSTN NDC1 NDFIP1 NDFIP2 NDRG3 NECTIN1 NEDD4L NEDD8 NEK9 NETO2 NEU1 NHSL1 NIBAN1 NID1 NIPAL2 NME2 NMI NOTCH1 NOTCH2 NPC1 NPLOC4 NPY5R NR2C2 NRBF2 NRCAM NRROS NT5E NUCB1 NUCB2 NUMB NUP210 NUTF2 NXF3 OAS2 OAS3 OCLN OPA1 OPTN OR1I1 ORAI1 P2RX4 P2RY10 P2RY8 P4HB PABPC1 PAF1 PAICS PARP14 PARP4 PARP9 PBX3 PCBD1 PCBP1 PCCA PCDHGA11 PCDHGB4 PCDHGC3 PCK1 PCM1 PCNX1 PCNX3 PCSK7 PDAP1 PDCD5 PDCD6IP PDGFRB PDIA3 PDIA4 PDIA6 PDLIM1 PDLIM7 PDXDC1 PEA15 PEBP1 PEX1 PFAS PFDN6 PFN1 PGAM1 PGBD5 PGK1 PHB1 PI4K2A PI4K2B PIEZO1 PIK3C2B PIK3C3 PIK3CB PIP4P1 PIP4P2 PIR PITPNM1 PKM PKP4 PLBD2 PLD1 PLD3 PLEC PLEK PLOD1 PLOD3 PLSCR3 PLXNA1 PLXNA3 PLXNB2 PMAIP1 PML PMPCA PNPLA8 POGLUT1 POLN POMGNT1 PON2 POU2F3 PPA1 PPIA PPIB PPIC PPIH PPIL1 PPP1R16B PPP1R9B PPP2R1A PPP2R2A PPP2R5D PPT1 PPT2 PRCP PREX1 PRICKLE1 PRICKLE3 PRKACA PRKCB PRKCD PRNP PRRT3 PRSS22 PRXL2A PSAP PSMA4 PSMA5 PSMA7 PSMB10 PSMB2 PSMC3 PSMC4 PSMD1 PSMD12 PSMD14 PSMD2 PSMD6 PSMD7 PSME1 PSMG1 PTAFR PTGDR PTK2B PTPDC1 PTPN23 PTPN6 PTPRA PTPRC PTPRCAP PTPRF PTPRJ PTPRS PTRH2 PVRIG QSOX1 RAB10 RAB14 RAB18 RAB1A RAB21 RAB2A RAB33A RAB3GAP1 RAB4A RAB5A RAB5B RAB5C RAB7A RAB8A RAB8B RAB9A RABGAP1L RABL6 RAC2 RALA RAN RANGAP1 RAPGEF6 RASGRP3 RB1CC1 RBL1 RBX1 RCN1 REEP5 RELN RELT RER1 RETREG2 RGS19 RGS20 RHBDF2 RHEB RHOA RMDN1 RNASE6 RNASET2 RNF114 RNF13 RNF149 RNF167 RNF19A RNF19B RNF213 RNF34 RO60 ROBO1 RP2 RPL13 RPL14 RPL17 RPL19 RPL21 RPL23A RPL26 RPL28 RPL3 RPL34 RPL35 RPL38 RPL4 RPL6 RPL7 RPS13 RPS15 RPS15A RPS16 RPS17 RPS18 RPS19 RPS19BP1 RPS20 RPS23 RPS27A RPS3 RPS5 RPS8 RPS9 RRAS RTN4 RTRAF RYK S100A11 S100A8 S1PR2 S1PR4 SAMSN1 SAR1B SBSN SC5D SCAMP2 SCAMP3 SCARB1 SCARB2 SCFD1 SCPEP1 SCRIB SCRN1 SCYL1 SCYL3 SDCBP SDF4 SEC16A SEC23B SEC24B SEC24C SEC31B SEMA4A SEMA4C SEMA4D SEMA6A SEMA7A SERINC1 SERINC3 SERPINB10 SERPINB12 SERPINB9 SERPIND1 SERPINE1 SERPINI1 SFT2D3 SGCE SGSM2 SH3BGRL3 SH3BP1 SH3GLB1 SHARPIN SHC1 SHISA3 SHISA5 SHPRH SHROOM1 SIL1 SIRPA SLAMF1 SLAMF6 SLAMF7 SLC10A3 SLC12A2 SLC12A4 SLC12A6 SLC12A7 SLC15A3 SLC15A4 SLC16A1 SLC16A6 SLC17A5 SLC17A9 SLC19A1 SLC1A5 SLC20A1 SLC22A13 SLC25A32 SLC25A5 SLC2A1 SLC2A3 SLC2A8 SLC30A1 SLC34A2 SLC35A2 SLC35B2 SLC35F2 SLC38A1 SLC38A10 SLC38A2 SLC38A5 SLC39A1 SLC39A14 SLC3A2 SLC41A2 SLC43A2 SLC43A3 SLC4A2 SLC4A7 SLC52A2 SLC5A3 SLC6A6 SLC7A1 SLC9A1 SLC9A7 SLC9A8 SLC9C1 SMAGP SMC1A SMC2 SMC4 SMOX SNAP23 SND1 SNX11 SNX12 SNX3 SNX8 SON SORL1 SORT1 SPAG5 SPARC SPATA31H1 SPATS2L SPEN SPG21 SPOCK2 SPRED2 SPTAN1 SPTLC2 SQSTM1 SRGN SRM SRP14 SRP9 ST3GAL2 ST6GAL1 ST8SIA4 STAM STAMBP STARD10 STARD9 STAT1 STAT5A STEAP3 STK4 STMN1 STOM STOML2 STRN4 STUB1 STX12 STX16 STX6 STX7 STXBP2 SUGP2 SULF2 SUSD3 SUSD6 SYK SYNGR2 SYP SYT11 SYVN1 TACC1 TACC3 TADA2A TAGLN2 TAOK3 TAP1 TAP2 TAPBP TARS1 TASL TAX1BP1 TBC1D31 TBC1D9 TCIRG1 TCL1A TCN2 TCOF1 TCP1 TCTN3 TEKT3 TEP1 TESC TET1 TFCP2 TFR2 TFRC TGFB1 TGFBR1 TGFBR3 TGOLN2 THOC2 THOP1 TIAM1 TIE1 TIMM44 TIMP1 TIMP3 TLL1 TLN2 TLR10 TLR2 TLR7 TLR9 TM9SF1 TM9SF2 TM9SF4 TMC6 TMC8 TMED10 TMED2 TMED8 TMED9 TMEM106B TMEM123 TMEM127 TMEM168 TMEM192 TMEM200A TMEM209 TMEM236 TMEM248 TMEM33 TMEM40 TMEM45A TMEM59 TMEM63C TMEM64 TMEM87A TMEM87B TMEM94 TMF1 TMOD1 TMSB4X TNF TNFAIP3 TNFRSF10B TNFRSF13B TNFRSF17 TNFRSF19 TNFRSF1A TNFRSF1B TNFRSF8 TNFSF10 TNFSF13 TNFSF4 TNFSF9 TNIK TNIP1 TNIP2 TNK2 TOM1 TOM1L2 TOR1B TPBG TPI1 TPM1 TPP1 TPP2 TPX2 TRAF1 TRAF3 TRAPPC4 TREX1 TRIM13 TRIM26 TRIM8 TRIP11 TRIP6 TRIT1 TRPM2 TRPM7 TRPV2 TTC13 TTF2 TTN TTYH3 TUBB TUBB2B TUBB4B TUBB6 TWF2 TXLNA TXNDC15 TXNDC5 TXNIP TXNRD1 TYK2 TYMP UBA1 UBA52 UBAP1L UBIAD1 UBQLN1 UBXN4 UGCG UGDH UGP2 UNC13D UNC93B1 USP5 UST UTP15 UXS1 VAMP7 VANGL1 VASP VAV1 VCL VCP VDAC1 VDAC3 VEZT VLDLR VOPP1 VPS13A VPS13B VPS13C VPS26A VPS26B VPS28 VPS37C VPS45 VPS4B VSIR VTI1B WARS1 WBP2 WDFY1 WDFY4 WDR1 WDR6 WDR82 WDR91 WDSUB1 WDTC1 WRAP73 WWP1 WWP2 XIRP2 XPR1 XRCC6 XRN1 XYLT1 XYLT2 YARS1 YBX1 YIPF3 YTHDF1 YWHAB YWHAE YWHAG YWHAQ YWHAZ ZBTB38 ZC3H12C ZC3H15 ZC3HAV1 ZDHHC12 ZDHHC17 ZDHHC18 ZDHHC20 ZDHHC5 ZER1 ZFYVE21 ZNF10 ZNF267 ZNF280D ZNF296 ZNF469 ZNF729 ZNRF3
Column: mmc7.xlsx-HLA-II_CM647-Gene_names
Caption: Supplementary Table 7

Genes (1562): AAK1 AARS1 AASDHPPT ABCA12 ABCA3 ABCA5 ABCC1 ABCC4 ABCC6 ABCC8 ABCE1 ABHD13 ABHD17B ABI1 ACAA2 ACAD9 ACAP3 ACKR3 ACLY ACO1 ACO2 ACP2 ACP5 ACSM4 ACTN4 ACTR1A ACTR2 ACTR3 ACVR1B ACYP1 ADA2 ADAM10 ADAM22 ADAM23 ADAM28 ADAM7 ADAM8 ADAM9 ADAMTS15 ADAMTS7 ADCY7 ADD3 ADGRL3 ADH5 ADK ADNP ADPGK ADRM1 ADSL AEBP1 AFG3L2 AGL AGRN AGXT AHCYL2 AHRR AIFM1 AIP AKAP11 ALCAM ALDOA ALDOC ALOX15 AMPD1 AMPD2 ANKFN1 ANKFY1 ANKRD26 ANKRD33B ANKRD44 ANO9 ANTXR2 ANXA11 ANXA6 AP1M1 AP2B1 AP2M1 AP3B2 APBA2 APC APH1B APLP2 APOB APOBEC3F APOD APP APPL1 ARF6 ARFGAP3 ARFRP1 ARHGDIB ARL6IP1 ARL8A ARL8B ARNT ARPC1B ARPC2 ARPC4 ARRDC1 ARSA ARSB ASAH1 ASAH2 ASPM ASXL2 ATAD1 ATF6 ATG101 ATMIN ATP11B ATP11C ATP13A2 ATP13A3 ATP1A1 ATP1B1 ATP1B3 ATP2A2 ATP2C1 ATP5IF1 ATP5PB ATP5PD ATP5PF ATP6AP1 ATP6AP2 ATP6V0A2 ATP6V0D1 ATP6V0E1 ATP6V1D ATP6V1G1 ATP6V1H ATP8A1 ATRN ATXN3 AUTS2 AXL AZI2 B2M B3GALT6 B3GAT3 B3GNT2 B3GNT7 B4GALT1 B4GALT3 B4GALT4 B4GALT5 B4GALT7 BANF1 BECN1 BIRC6 BKGD BLTP1 BMPR1A BMPR2 BNIP3L BOD1L1 BOLA2 BPNT2 BRIX1 BROX BST2 BTLA BTN2A2 BTN3A2 BZW1 C11orf16 C12orf71 C16orf54 C1orf162 C1orf198 C4B C5orf15 C6orf89 C7orf25 CACYBP CADM3 CALCOCO1 CALCOCO2 CALHM6 CALM1 CALR CALU CAND1 CANT1 CANX CAP1 CAPN2 CAPN7 CAPNS1 CAPRIN1 CAPZA1 CARM1 CASP6 CBFB CBX2 CC2D1A CCDC126 CCDC134 CCDC17 CCDC28B CCDC61 CCDC66 CCDC77 CCDC93 CCL22 CCL3 CCL4L1 CCPG1 CCR10 CCR6 CCR7 CCT2 CCT3 CCT4 CCT6A CCT7 CCT8 CD19 CD1D CD22 CD226 CD274 CD300A CD300LB CD37 CD38 CD4 CD44 CD46 CD48 CD53 CD55 CD58 CD59 CD63 CD69 CD70 CD74 CD79B CD82 CD84 CD86 CDC14A CDC37 CDC42 CDC42SE2 CDC50A CDH1 CDK2 CDK3 CDV3 CELSR1 CEMIP2 CENPE CENPH CEP131 CEP135 CEP290 CEP350 CEP76 CERK CERS6 CFAP58 CFL1 CHCHD3 CHL1 CHMP1A CHMP1B CHMP4B CHMP5 CHRNA1 CHST11 CHSY1 CIMIP2A CKAP4 CKAP5 CLDND1 CLEC17A CLEC2D CLIP1 CLNS1A CLSTN1 CLSTN3 CLTA CLTC CMIP CNDP2 CNOT3 CNOT9 CNP COCH COL19A1 COL1A2 COL4A6 COL8A2 COMMD3 COPA COPE COPG1 CORO1A CORO7 COX7C CPD CPNE3 CPOX CPXM1 CR1 CR2 CREG1 CRIM1 CSF2RB CSNK1A1 CSNK1A1L CSNK1D CSNK2B CSRP1 CTBS CTDSP1 CTDSP2 CTPS1 CTSA CTSB CTSC CTSD CTSH CTSO CTSS CTSZ CTTNBP2NL CUL4B CUX2 CWC22 CXCL10 CXCR4 CYBB CYCS CYFIP1 CYLD CYP1A1 CYP7B1 CYRIB DAAM1 DAG1 DARS1 DBN1 DBNL DCD DCHS1 DCP1B DCTN2 DDA1 DDB1 DDR2 DDX18 DENND11 DENND3 DICER1 DIDO1 DLD DLG5 DNAH10 DNAJA1 DNAJA2 DNAJC5 DNAJC7 DNM1L DOCK2 DOK1 DPP7 DPY30 DPYSL2 DRAM1 DRAM2 DSC2 DSC3 DSG2 DTX3L DYNC1H1 DYNC2H1 DYNLL1 DYNLL2 EBI3 ECE1 ECI1 EDDM3B EDF1 EEF1G EEF2 EFCAB14 EFNA1 EFR3A EHD1 EIF2AK4 EIF2B3 EIF2S1 EIF3A EIF3B EIF3G EIF4A1 EIF5 ELAPOR1 ELOC EML6 ENG ENO1 ENO2 ENPP2 ENPP5 ENTPD1 ENTPD6 ENY2 EPB41L2 EPB41L5 EPDR1 EPG5 EPHA4 EPHB1 EPRS1 EPSTI1 ERAP1 ERAP2 ERCC6L2 ERMP1 ERP29 ERP44 ESD ESPN ETF1 ETFB EVL EXTL2 EZR F11R F5 FAF2 FAM177A1 FAM234A FAM234B FAM8A1 FAS FASN FAT1 FBLN7 FBXO21 FCER2 FCHO1 FCMR FCRL4 FCRL5 FERMT3 FGD2 FGFR1 FGFR4 FGL2 FIS1 FKBP11 FKBP15 FLNA FLNB FLOT1 FLOT2 FLT1 FLVCR1 FMNL2 FN1 FNBP1 FRAS1 FRRS1 FRYL FSCB FSCN1 FTH1 FTL FUCA2 FURIN FUT8 FZD6 GAA GABARAP GABARAPL2 GABRQ GALC GALE GALK1 GALNT1 GALNT10 GALNT18 GALNT2 GALNT7 GANAB GAPDH GART GBF1 GBP1 GCC2 GDF2 GDI2 GGH GIMAP5 GIMAP6 GINM1 GJC1 GK5 GLA GLB1 GLCE GLG1 GLMP GLO1 GLS2 GLT8D1 GM2A GMFB GMFG GMIP GMPS GNA13 GNA15 GNAI2 GNAI3 GNAS GNB1 GNG2 GNPTAB GNPTG GOLGA7 GOLIM4 GOLM2 GOLPH3 GOSR1 GOT1 GPC4 GPHN GPI GPR108 GPR174 GPR179 GPR183 GPRC5C GRAP GRB2 GRHPR GRID2IP GRIP1 GRIPAP1 GRN GSN GSR GSS GSTO1 GTF3C3 GUSB GXYLT1 H1-5 H4C1 HADHA HAUS6 HEG1 HERC1 HERC4 HEXA HEXB HGS HIC2 HINT1 HIPK2 HK1 HLA-A HLA-B HLA-C HLA-DMA HLA-DMB HLA-DOA HLA-DOB HLA-DPA1 HLA-DPB1 HLA-DQA1 HLA-DQA2 HLA-DQB1 HLA-DRA HLA-DRB1 HLA-DRB3 HLA-E HLA-F HLA-G HLTF HM13 HMOX2 HNRNPA2B1 HNRNPU HOOK3 HPRT1 HS2ST1 HSD17B10 HSD17B4 HSD17B7 HSP90AA1 HSP90B1 HSPA13 HSPA2 HSPA4 HSPA5 HSPA8 HSPA9 HSPD1 HSPH1 HTN3 HVCN1 HYOU1 ICAM1 ICAM2 ICAM3 ICAM5 IDH1 IFI16 IFI30 IFI35 IFIT3 IFITM2 IFNAR2 IFNGR1 IFNGR2 IGBP1 IGF1 IGF2BP2 IGF2R IGFBPL1 IGL IGSF8 IKBKG IL10RB IL16 IL17RA IL18R1 IL1R2 IL21R IL27RA IL2RB IL2RG IL32 IL3RA IL4I1 IL4R IL6ST ILDR1 IMPA1 INPP5D INPP5F INSR IP6K2 IPO5 IPO7 IQGAP1 IRAG2 IRF4 IST1 ITCH ITGA10 ITGAL ITGAM ITGAV ITGB4 ITGB7 ITIH1 ITIH4 ITM2A ITM2B ITM2C ITPA JAG1 JAK1 JAK2 JAK3 JCAD JTB KATNIP KBTBD13 KCNAB2 KCNH8 KCNJ2 KCNMB1 KCNN4 KCNQ2 KCNQ5 KHNYN KIAA0319L KIAA1328 KIAA1958 KIAA2013 KIDINS220 KIF13A KIF5B KIF7 KLHDC8B KLHL2 KLK10 KPNB1 LAG3 LAMC1 LAMP1 LAMP2 LAMP3 LAMP5 LAMTOR3 LAMTOR4 LANCL1 LAP3 LAPTM4A LAPTM5 LASP1 LAT2 LATS2 LCK LCP1 LDHA LDLR LEPROT LEPROTL1 LGALS1 LGALS8 LGALS9 LGMN LIN28B LINGO4 LIPA LIPH LITAF LMAN1 LMAN2 LMBRD1 LNPEP LNX2 LRIG1 LRIG2 LRIG3 LRP10 LRP5 LRP6 LRRC3 LRRC46 LRRC8C LRRC8D LRRFIP1 LSR LSS LTA LTB LTF LY6E LY75 LY86 LY9 LYN MAGEB3 MALT1 MAML2 MAN1A1 MAN1B1 MAN1C1 MAN2A1 MAN2B1 MAN2B2 MANBA MANF MAP1LC3A MAP2K1 MAP2K4 MAP3K7 MAP4K4 MAP7D1 MARCKS MARCKSL1 MATR3 MCAM MCC MCM5 MCOLN2 MDH2 MELTF MESD METAP1 MFF MFGE8 MFN2 MFNG MFSD6 MGAT1 MGAT2 MGAT3 MGAT4B MGAT5 MGRN1 MIB1 MICALL1 MIF MINPP1 MITD1 MKI67 MLC1 MLEC MLLT10 MMP7 MMP8 MND1 MOB1A MON1B MORF4L1 MOSPD2 MOXD1 MPZL3 MR1 MRC2 MRPL40 MRPL41 MRPS15 MS4A1 MSMO1 MSN MTFP1 MTHFD1 MTMR4 MTX1 MUC19 MVB12A MVP MX1 MYBL1 MYDGF MYH9 MYLK3 MYO5C MYO9B N4BP1 N4BP2L2 NAE1 NAGA NAPA NAPB NAPG NAPRT NAPSA NBEAL2 NBR1 NCALD NCBP1 NCOA4 NCR2 NCSTN NDC1 NDFIP1 NDFIP2 NDST1 NDUFA2 NDUFB6 NECTIN1 NEDD1 NEDD4L NEK9 NENF NEO1 NETO2 NEU1 NFATC2 NFX1 NHERF1 NHLRC3 NHSL1 NID1 NID2 NINJ1 NIPA2 NIPSNAP1 NISCH NLRP8 NME1 NME2 NMI NOP56 NOTCH1 NOTCH2 NPC1 NPC2 NPTX1 NRCAM NRM NRROS NSD2 NSF NSFL1C NSG1 NSMAF NT5E NUCB1 NUCB2 NUDC NUDT17 NUP188 NUP210 NUP210L NUTF2 NXPE3 OAS1 OAS2 OAS3 OCLN OGA OIP5 OLA1 OPA1 OPTN OR13C3 OR2G6 OR2Y1 OSBPL8 OTUB1 P2RY8 P4HB PA2G4 PABPC1 PACS1 PACSIN2 PAF1 PAG1 PAICS PALS1 PAM PARK7 PARP1 PARP12 PARP4 PBK PCDHGA11 PCDHGA3 PCDHGB2 PCDHGB4 PCDHGB5 PCDHGB7 PCDHGC3 PCM1 PCNA PCNX3 PCNX4 PCSK7 PDAP1 PDCD5 PDCD6 PDCD6IP PDE10A PDGFRB PDHB PDIA3 PDIA4 PDIA6 PDLIM1 PDLIM7 PDPK1 PDXDC1 PEA15 PEBP1 PELI1 PFDN2 PFKL PFN1 PGAM1 PGK1 PGR PGS1 PHB1 PHB2 PHLPP2 PI4K2A PI4K2B PI4KA PIBF1 PIGT PIK3IP1 PIK3R1 PIK3R2 PIP4K2A PITPNA PKHD1 PKM PKP3 PKP4 PLA2G15 PLA2G2E PLA2G7 PLBD2 PLCB4 PLCG1 PLD1 PLIN2 PLOD1 PLOD3 PLSCR1 PLSCR3 PLXDC2 PLXNA1 PLXNB1 PLXNB2 PNLIP PNPLA8 POFUT2 POGLUT1 POGLUT3 POLR3D PON3 POR PPIA PPID PPIH PPP1CA PPP1CB PPP1R7 PPP1R9B PPP2R1A PPP2R3A PPP3CB PPP3R1 PPT1 PRCP PRDX1 PRDX3 PREP PRF1 PRH1 PRICKLE1 PRKACA PRKAR1A PRKCD PRKD2 PRKDC PRLR PRMT1 PRMT5 PRMT8 PRNP PRRC2C PRRT3 PRTG PSAP PSEN1 PSMA2 PSMA3 PSMA4 PSMA5 PSMB8 PSMB9 PSMC4 PSMD10 PSMD2 PSMD3 PSMD7 PSME1 PSME2 PTBP1 PTER PTK7 PTMA PTPN23 PTPN6 PTPRA PTPRC PTPRCAP PTPRD PTPRS PTTG1IP PVRIG PXDN PYGB QSER1 QSOX1 R3HDM1 RAB10 RAB11FIP1 RAB14 RAB18 RAB1A RAB21 RAB24 RAB35 RAB3GAP1 RAB3GAP2 RAB4A RAB6A RAB7A RAB8A RAB8B RAB9A RABGAP1 RABGAP1L RABL6 RAC2 RALGAPA1 RAN RANBP1 RAPGEF6 RB1CC1 RBM48 RCC2 RCSD1 RDH11 RECQL RELT RETREG1 REV3L RGS19 RGS20 RHBDF2 RHOG RIMS1 RIOK1 RNASE6 RNASET2 RNF13 RNF130 RNF149 RNF157 RNF167 RNF19A RNF19B RNF213 RO60 ROBO1 RPGR RPL13A RPL14 RPL15 RPL19 RPL21 RPL22L1 RPL23 RPL24 RPL26 RPL27A RPL28 RPL29 RPL30 RPL31 RPL34 RPL35A RPL36 RPL38 RPL4 RPL41 RPL5 RPL7 RPL8 RPN1 RPP40 RPS10 RPS11 RPS12 RPS13 RPS17 RPS18 RPS19 RPS2 RPS25 RPS27A RPS3 RPS5 RPS9 RRAS RRM1 RTCB RTRAF S1PR2 SAMD3 SBSN SCAF4 SCAMP1 SCAMP2 SCAMP3 SCARB1 SCARB2 SCCPDH SCFD1 SCIMP SCPEP1 SCRIB SDCBP SDF4 SDHB SEC23IP SEC24C SEC31B SEC62 SELL SEMA4A SEMA4B SEMA4C SEMA4D SEMA6A SEMA7A SERBP1 SERF2 SERINC1 SERINC3 SERPINB9 SERPINI1 SETX SF3B3 SFI1 SFT2D1 SGCE SGMS1 SGPL1 SH2B3 SH3BGRL3 SH3BP1 SH3GL1 SH3RF1 SH3TC1 SHC1 SHE SHMT2 SHPRH SI SIDT2 SIPA1 SKIC8 SKP1 SLAMF1 SLAMF6 SLAMF7 SLC10A3 SLC12A2 SLC12A4 SLC12A6 SLC12A7 SLC16A1 SLC19A1 SLC1A1 SLC1A4 SLC1A5 SLC29A1 SLC2A1 SLC2A3 SLC2A6 SLC31A1 SLC35B2 SLC35F5 SLC38A1 SLC38A10 SLC38A12 SLC38A2 SLC38A5 SLC38A9 SLC39A14 SLC39A3 SLC3A2 SLC41A2 SLC43A2 SLC43A3 SLC44A2 SLC4A10 SLC4A2 SLC4A7 SLC5A3 SLC71A2 SLC7A11 SLC7A6 SLC9A1 SLC9A9 SLCO5A1 SMAD7 SMC1A SMC2 SMC3 SMCHD1 SMIM30 SMIM8 SMOX SMPD1 SMR3B SNAP29 SND1 SNN SNX1 SNX11 SNX15 SNX17 SNX2 SNX27 SNX29 SNX3 SNX6 SNX8 SOD1 SORL1 SOX9 SP100 SPAG9 SPATA2L SPATA31G1 SPATA31H1 SPINT1 SPOCK2 SPTAN1 SPTBN1 SQOR SQSTM1 SRGN SRI SRP54 SRSF5 SSX2IP ST3GAL2 ST6GAL1 ST8SIA4 STAM STAM2 STARD3 STAT1 STATH STC2 STEAP3 STIMATE STIP1 STK10 STK32A STMN1 STOM STUB1 STX10 STX12 STX17 STX6 STX7 STXBP2 STXBP3 STYXL1 SUCLG1 SUSD3 SUSD4 SYCP2 SYK SYNCRIP SYNE1 SYNGR2 SYNPO SYT11 SZRD1 TAB3 TACC3 TANK TAPBP TASL TATDN1 TAX1BP1 TBC1D13 TBC1D22B TBC1D31 TBC1D9B TBCA TBCEL TBK1 TCIRG1 TCL1A TCN2 TCP1 TCTN1 TDP1 TEKT1 TESC TEX264 TFAP2A TFEB TFG TFRC TGFB1 TGFBR1 TGFBR2 TGOLN2 THOP1 TIMM50 TIMP1 TIMP2 TJP2 TKT TLE3 TLL1 TLN1 TLR10 TLR4 TLR6 TLR7 TLR9 TM7SF3 TM9SF2 TM9SF4 TMED10 TMED2 TMED3 TMED4 TMED5 TMEM106A TMEM123 TMEM131L TMEM132A TMEM14C TMEM165 TMEM184C TMEM200A TMEM222 TMEM248 TMEM59 TMEM62 TMEM87A TMEM87B TMF1 TMPO TMSB4X TNF TNFAIP3 TNFRSF10B TNFRSF11B TNFRSF13B TNFRSF1B TNFRSF21 TNFRSF8 TNFSF11 TNFSF14 TNFSF9 TNIP1 TNIP2 TNIP3 TNPO1 TOLLIP TOM1 TOM1L2 TOMM40L TOR2A TPCN1 TPD52L2 TPI1 TPM4 TPP1 TPP2 TPRA1 TPRG1L TRAF1 TRAF2 TRAF3 TRAF3IP3 TRAF6 TRAP1 TRAPPC11 TRIP10 TRIR TRPV2 TSG101 TSNAX TSPAN31 TTC1 TTLL1 TTR TTYH3 TUBA1B TUBB TUBB2B TUBB4B TVP23A TWF2 TXLNA TXLNG TXN TXNDC5 TYK2 UBAP2L UBE2G2 UBE2K UBE2L6 UBE2V1 UBIAD1 UBL3 UBQLN1 UBXN4 UBXN6 UEVLD UGCG UNC13C UNC13D UNC79 UNC93B1 UPF1 URB1 USP16 USP34 USP38 USP8 UST UTP20 UXS1 VAMP7 VANGL1 VANGL2 VAPB VASP VAV3 VCAM1 VCP VDAC1 VDAC2 VIM VIRMA VLDLR VOPP1 VPS13C VPS26B VPS35 VPS37A VPS37B VPS4A VPS4B VRK2 VSIR VTI1B VWA8 WBP1 WBP2 WDFY4 WDR1 WDR62 WDSUB1 WHAMM WNK1 WNT9A WWP1 WWP2 XIRP2 XPO7 XPR1 XRCC5 XYLT2 YAF2 YARS1 YBX1 YIF1B YIPF3 YIPF4 YWHAB YWHAE YWHAG YWHAH YWHAQ YWHAZ ZBTB32 ZC3H12C ZDBF2 ZDHHC13 ZDHHC17 ZDHHC20 ZDHHC5 ZFAND2B ZGRF1 ZNF236 ZNF239 ZNF578 ZNF710 ZNF749 ZNF805
Column: mmc7.xlsx-HLA-II_RA957-Gene_names
Caption: Supplementary Table 7

Paper: PMC8724627 (part 1 of 5)
